Source: Rummagene, which extracts columns of genes from supplementary tables. Genes are given as human symbols even where the study used another organism, and not in the table's order.

Genes (1442): TRIM22, FAT4, FLT4, GATM, ELOVL3, IPO5, CEP152, ZWINT, NXPH2, JAGN1, MALSU1, RAB34, GABBR2, ZNF561, GJC1, DHFR, CNKSR2, PHPT1, PRKACB, PRPS2, BUB1, GTF2IRD2, BRINP1, FSTL1, MYBL1, NEFM, TRIM71, NFE2L2, DSG2, IP6K2, LSM10, KANK3, ALG2, FSAF1, MTFR2, TRIM5, CLSTN2, SCARA3, TFAP4, WNT7A, CCDC126, CCDC90B, SSRP1, RING1, GAL3ST4, OIP5, CDH8, RNF166, ELMO3, UROD, GSN, TMPO, MYBL2, STYK1, MRPS7, CRB3, CBLN4, PIEZO1, FBXW7, TMCC3, LIN7B, CYP4X1, PGGHG, EXOSC4, FZD2, RPL26L1, SEMA3C, OTX2, GTSE1, PRR36, RAB32, COL5A1, BCAR3, HAP1, LEF1, IKBIP, ADAMTS2, HEG1, RBBP8, PROM1, LRP1B, KAT2A, UBA6, MYRF, LRRTM1, PCSK7, JSRP1, PTN, BCAS2, ATAD2, HRAS, PXMP2, KIF22, FOS, DAPK3, CSNK2A2IP, TRIAP1, SFT2D1, UNC5D, SBF2, ANO2, CKAP5, PACSIN3, CPSF4, KAT7, BRI3BP, SIMC1, LINGO2, PHLDA3, OSBPL6, ZNF226, RGS16, SPSB4, NCAPD3, DSP, NDUFAF8, ZNF692, NDC80, RHOC, STK26, CHRDL1, MRPL41, GREB1, S100A6, IGFBP5, CENPF, PLK1, SYT7, SMAGP, PRTG, LMBR1L, PATL1, SPRYD4, DUSP6, ZNF527, GAMT, FTCD, USP49, RMI2, DDX28, RNF150, GADD45B, TACC3, MYL12A, CDCA2, SAT1, WASF2, GNG11, BARHL2, GUK1, MEIS2, PGM2L1, RETSAT, CDC25A, NTNG1, SRSF4, KIF15, PUS7, GLI1, GNG4, GDF15, SUMO4, CDH6, CIAO2B, TNFRSF10D, OTX1, CHMP2B, ATG4B, TBK1, CYP46A1, COPS9, NDFIP2, DNMBP, B3GNT8, NKAIN4, SLC6A17, GINS1, PRKAB1, TMEM63A, CYFIP1, FGF19, PEX11A, DLGAP1, F11R, NASP, CRELD2, FDXR, ANAPC4, HSF4, GCNT2, PDPK1, FNIP2, NR1H3, DCBLD2, PRDM8, SESN1, SIRAL2, TP53I3, BLM, FADS3, ARL4A, ESPL1, FADS1, GPR50, CELF4, NDUFA1, MIS18BP1, SLC1A7, RPS3A, PKNOX2, SCG2, CNKSR3, IL3RA, COX6B1, ANKRD33B, NUP155, MTF2, TEAD4, WDHD1, RSPO3, SIGIRR, KIF20B, PPA2, ATG101, OAZ1, WDR62, OLFM3, NET1, LAMB1, DDB2, KCTD8, NEUROG3, POU3F1, CENPC, CDHR1, LAMA1, TAFA4, PDCD6, TMEM132C, CSTF3, ASIC4, CAAP1, COL9A1, RIPOR2, FIRRM, SACK1D, AFAP1L2, SV2C, MMS22L, HS3ST4, KMT5C, CAMK2N1, RAD51C, TBL1X, VPS18, HMGB1, CLDN19, RHOBTB3, HLA-B, ADCY2, OSBPL2, PPM1D, ACSL6, PCDHGC4, UBASH3B, DONSON, ACBD6, MYL5, SURF1, FANCD2, FANCA, ATXN2L, MCM7, TUBA4A, TMEM200A, ABCD2, CEP85, RBM47, RALYL, RDM1, SLC16A2, SLC7A8, TMT1A, MED19, FAM120C, COX7A2, STOML1, PNN, EMC6, CENPS-CORT, NEFL, PARD3, PDE1C, KIF23, CYFIP2, SPATA2L, CDK7, MDM2, MCM3, GRIP2, CBL, PHOX2A, LIN28B, ARID5A, KIRREL2, COA8, EMC8, SLC17A6, B4GALT1, PTX4, AEN, AMPH, PMP22, DOK6, FZD1, CRYAB, NSD2, RGL1, KCNN4, MSH2, MCM8, AMOTL1, SLC12A8, DBF4B, SHCBP1, C6orf52, NDE1, NR2F2, MARCHF7, DEPDC1, TOMM22, NNAT, BMAL1, SLC15A3, FBLN2, TSEN34, NECAP2, MTMR14, KIRREL1, TOP2A, ETS2, RSPO1, HLA-C, HSPG2, ANP32E, ALCAM, CLMN, GPR180, USP54, ZNF333, DUSP26, STXBP6, SLC30A1, CDC20, GINS3, SYT17, ETV4, SURF4, DRC1, ABCG5, CAT, CHAC1, SOX6, KLHL25, FGF3, ERO1B, CORO6, SPATA18, DUSP14, PLXNB2, PTP4A1, CHAF1A, TFPI2, COX5B, DNAJB5, DGCR6, INPP1, RGS6, CCNA2, ACTA2, NLGN1, BTBD19, TRAF4, SMAD9, NKAIN2, NUSAP1, PARP1, STARD4, CDC45, ZNRD2, SALL1, SMARCC1, DLK1, SPC25, ENHO, RASGRF2, SERPINE1, PDZRN4, ELOVL2, NELL2, CENPI, SDF2, ATP6V0B, GNG13, PTBP1, CRTAC1, SRA1, MKI67, PAK1IP1, MAMDC4, PLK4, SLC4A11, TSHZ1, IER5, CACNA1D, MCM2, CFAP61, CREB3L2, CDCA8, SALL3, NAGK, GLI2, GABRG3, PLK2, NDUFAF1, COL4A5, SETBP1, ZMAT4, WASF1, FKBP5, SPMIP2, E2F2, UBA3, ZGRF1, PTGFR, C18orf54, RFTN1, BTG3, PIPOX, HNRNPA3, H2BC13, COL4A6, VEGFC, TNFRSF10B, VAX2, CCNG1, ENTPD2, FHOD3, DUSP1, ATF3, USP53, LMNB2, SLC7A1, YIF1A, HS3ST3B1, CGNL1, EPHA2, OPN3, RBM38, PSMG3, IFT43, TRIM68, H1-2, FANCB, ZFP36L1, MCAM, CEP55, KLHL29, FBXL15, PPM1L, PRKDC, UBR7, PTPRT, C12orf57, GRHL3, FAM161A, PTTG1, AP1S1, NOTCH2, VAT1, RBM5, ANKRD6, FANCI, RMI1, ZNF35, PODXL, FBN2, GLRX3, NEMP1, MYB, NTPCR, NALF1, CD82, HMGB2, SPC24, XPO1, MAML1, APBA1, TENM1, IGF2BP3, S100B, SPON1, RPL39, SUPT16H, BST1, CDK1, FBLN1, ZBTB16, EPB41L1, METRNL, NOMO2, RPL9, ICOSLG, NWD2, TRAPPC6A, PCDH11X, SYN2, TMEM14A, SOD2, CBX5, BRAF, BMF, MYRIP, ATG4D, BAZ1B, CDK2, LDB2, CYB5R1, RNF181, DHCR24, RECQL4, SMAD3, IL17RD, CD70, LEPROT, PLK3, EMILIN3, ORC6, GDF7, OTUB2, CKAP2, TRMT112, KLHL35, SKOR1, LMO3, DSCC1, MLC1, AXIN2, LGR5, PALM2AKAP2, IRS4, TMEM217, MYH10, ADAMTS12, JADE1, ATG4A, FAT3, TK1, PLIN2, REEP2, CBR1, PTCH1, CENPH, RSPO2, NMNAT3, BCAM, CENPU, PHTF1, C3orf38, CDCA5, DSC3, CEP76, TNFRSF12A, KIF2C, RHOB, RACGAP1, SOX21, ORC1, RUMY4, CIP2A, ADORA2B, CYP27C1, DNAJC28, ZNF658, NPRL2, TCF7L1, FARP1, TENM4, LTBP1, TIGIT, EGFL6, TMEM123, TPX2, MGAT4A, TAC3, FAM162A, NUP210, CEP72, LMNA, JMJD4, ARGLU1, ANOS1, DRG2, FBLN7, HDDC3, ARHGAP25, NFIA, DAPL1, SNX30, PMEL, NUP205, HSPA6, CIT, EPB41L2, CCDC33, GPHRB, TGIF2, TNFRSF10C, PCDH7, GPC3, MICOS13, KNL1, GLTP, NLGN4X, TEKT1, GYG1, PHLDB3, SERTAD1, CAD, VWA3A, PAX7, MAIP1, CCS, PAX6, FGFR2, CRYZL1, POLB, FTL, DCC, SLC15A5, COX6A1, MELK, PCDH19, SCN4B, AURKA, PIMREG, ATAD3B, RAP2B, FBXO5, KIFC1, SMC1A, POU3F2, WDR76, PHOX2B, UGT8, PCSK2, PDE1B, TRIL, FIGN, APH1B, CCDC78, DDX11, DZIP1L, CENPN, BRCA2, IKZF4, AFF1, LMX1B, LYRM1, COLEC12, SKP2, COLGALT2, B3GALT6, SH3BGR, KIAA1217, SESTD1, FN1, CTDP1, EXO1, E2F7, LRATD2, NXPH1, POLE, LMX1A, KITLG, SH3RF3, ASIC2, NCAPG, TMEM50B, MAD2L1BP, MAL2, RNF113A, ICA1L, ZEB1, NUPR1, BRIP1, TSHZ2, DDIT4, POGLUT3, BRMS1L, SPPL2C, PBX2, SGO1, BARD1, E2F3, AHRR, FKBP2, DEF8, CAPRIN2, C1orf198, MCTP2, INSIG1, RNF182, CRBN, PCDH18, NME1, C21orf58, FBXO22, PDE3B, ANGPT2, MAT2A, TTK, NCAM1, PYY, TANC2, PEX16, CDON, GALNT5, NCAPG2, NHS, TIMM21, ADAMTS8, COQ8A, SLC1A2, NACC2, CDKN2C, HDHD3, RASA3, GLB1L2, CDCA3, SFRP1, S1PR3, MAD2L1, SLC29A1, MSRB1, EDN1, TICRR, EMP2, SCML2, ZNF211, DRAM1, CNTRL, FRMD5, ANLN, XRCC2, UHRF2, PBX4, SLC8A1, TPM1, CEP128, DLC1, RPS6KB2, MT-ND1, RPS9, NIT1, RORA, LRRCC1, CDK5RAP2, CENPE, MRPS18C, PLXNC1, FAM117A, OLIG2, TMEM120B, CFAP300, RPS13, TNC, DNA2, RFC3, TSPO, ANKRA2, RFC5, TUBA1B, AMZ2, DOK5, ZIC2, CFAP20, HDAC9, ARHGAP15, VSNL1, GRIA1, GRAMD1B, MAP2K6, SMC3, PTPN14, RHBDL3, KIF11, MCM6, DKK1, GTF2B, POC1A, WNT5A, TMEM14B, SLC20A1, SESN2, COL18A1, TIMELESS, TM7SF3, SIRPA, VRK1, NRM, GEN1, LDLRAD3, TMEM14C, PDGFD, NR4A2, RORB, MED10, LSM11, ZNF622, GBX2, EGR1, POLH, HSDL2, DNTTIP1, ECHDC3, PACS1, TMEM115, CROT, ASPM, ANP32B, DRD2, CACNG3, SKA1, ADA, NELFE, SMC6, MRPL55, CASTOR1, SRSF8, DIAPH3, MMP14, DNAJC9, MMP9, SHISA6, C2, SGK2, IL11RA, ASCL5, RPL27A, PI15, GALNT10, PDK1, PGF, AURKB, NDUFA2, PCSK5, FSTL4, TUSC2, LAMA2, POLD1, SACK1F, CDCA7, ARFGAP1, RPS18, STOX2, FOSL2, UTP3, MASTL, RIN1, TRIB3, CMTM4, OPRK1, CSF1, CNEP1R1, NADSYN1, LGALS3, RELN, TMEM250, ASF1B, CHEK1, KIF14, TOB1, BTG2, SLC5A3, SLITRK5, ACAD11, SAC3D1, TM6SF1, OLIG1, UHRF1, MCUB, ACACA, CALCOCO1, TSNAX, PSMB3, RPS19, ZFP36L2, CDT1, FASN, TMEM150B, GFRA2, GINS4, RRM2, GXYLT2, MAMLD1, CKS1B, ECT2, RRM1, DNAJB2, SCPEP1, ERAP1, SPOCK1, FIBCD1, ARMC12, KNTC1, C1orf216, SLIT3, EZH2, SIRT7, COQ10B, MTX1, ELN, AFF2, LMNTD2, SLC7A3, CECR2, CIAO3, HNRNPA2B1, SEMA5A, PPM1H, HOXB3, PRKAG1, GPR63, SPATA17, PGPEP1, STK36, SAE1, HS2ST1, RAD54L, H2AX, MLN, SREK1, DNASE1L2, SUSD6, FBN1, ISCA2, UNC5A, INCENP, NPBWR1, H2AZ2, NSMCE3, CDC25C, TPBG, NKD1, MAB21L2, SELENOM, RAB3B, UTRN, SNTB2, RAB1A, PSMD13, BUB1B, PFDN5, PRDM5, DIPK1C, ZFHX4, EFNA5, NDUFAF6, FOSL1, HNRNPD, PLP1, GRID2IP, POLA2, CRH, TCF7L2, VSIG10, SAR1B, FERMT1, UST, IL13RA1, TDG, MCM4, RPS27L, SPAG5, RPL41, MDC1, POMGNT1, SLC25A20, NPAS4, TAP1, GBE1, CRISPLD1, SEMA4D, SLC19A3, RPL37A, HAUS4, CXXC4, RCC1, PAPPA, GLI3, GADD45A, DDX5, GRIN2A, EDA2R, UBE2T, RAG1, FREM2, EIF4EBP2, CDC7, METTL22, LMNB1, PSMC3IP, FGF2, GAS6, CDC16, COL22A1, CASP9, RPS16, PBK, HSPA4L, SP2, INAVA, KIF20A, PKMYT1, UNG, KCNC1, CCNC, FILIP1, TCF7, NAT9, LHX9, UBE2G2, SPARCL1, WDR35, PRG4, SPDL1, SOCS3, EFR3B, DUSP5, EDN2, NID2, WNT2B, AHI1, MIB2, H1-0, CEMIP2, MAP3K19, POLA1, SLC16A9, SP1, PEG3, GRIK1, CENPO, ANO6, TANC1, RGCC, CCN2, SKA3, TENM3, RPS15A, SNRPN, SLF1, ERMP1, SQSTM1, HELLS, RTL8B, SRSF5, ALKBH6, DTWD1, NDC1, ONECUT2, FAS, CNTN1, TCF19, GINS2, ZMAT3, PCDHGC5, CMBL, SYT2, DNAL4, PHLDA1, DBF4, NEDD9, OPCML, FUT9, NUF2, RNF144A, EML1, RRAD, POLD3, CALN1, PLSCR4, PCLAF, ARID1A, SYTL2, LIX1, KCNC2, MRPL49, PLEKHH2, TEDC1, NDUFS5, HJURP, SRSF1, GHR, WNT3A, TSPAN11, TCOF1, ALKBH3, CYP3A43, CA10, SMC4, FAM111B, TENT5B, EPS8L2, MRC2, PRKCE, EOMES, ZNF730, DTL, MYO1F, LAMTOR2, MYOZ2, GALNT12, HOXB2, CYP26C1, SLC26A6, NFATC3, STAT3, EME1, SLC38A4, ZNF704, LCN9, AR, ZC3H12B, GALNT13, XK, SLC7A2, ATAD5, PIGBOS1, FBXL7, PTCHD4, CD5, MIMS2, HGH1, ZNF613, HNRNPL, TRNAU1AP, CLEC2A, TRIP13, CDC6, SRSF12, HES2, USP1, CA12, CCDC102B, PLXDC1, ASTN1, ITGA6, IGFALS, ATP6V0E1, SLC32A1, SIL1, HMGN2, JPT2, KPNA1, TES, CNTLN, LDLR, NOTCH3, ISCU, RHD, MAGEH1, NAT16, IPPK, E2F1, FAM227B, GMNC, DPYSL5, CYP2D7, SYT4, SLC24A3, MRPS17, PALM3, ICAM1, GABRA3, SMC2, CKAP2L, ERCC3, TP53, TBL1XR1, ELOVL5, MICALL2, NTS, TENT5A, TUSC1, BBC3, TYRO3, CLIP3, HMGN5, TTC14, EXOSC1, TFAP2D, TIGAR, PSD3, SEMA6D, MCM10, PMFBP1, HMMR, ABCC4, SYNE2, ASCC3, CDCA4, MFAP2, NAPRT, TNFAIP8, SYNC, FABP7, ZFPM2, RAD51B, COX17, MYL6, GNAO1, RNF13, CBLN1, PIGH, MTAP, C19orf53, PRSS53, IGF2BP1, JUNB, NRG1, TRAF6, TPM4, LRATD1, SP8, SLC6A2, SPRY2, TET1, USP15, HIGD1A, DAD1, HEXD, DUT, MPC1, MTHFD1, PRR11, PRPF8, CAPG, MYBPHL, PHACTR1, SCMH1, PPP6R2, RERE, CENPM, CAMK1G, UNC5B, HRK, POLQ, PLOD2, JAZF1, CENPK, RPL27, DGCR8, OSCP1, ITPKC, DENND11, PTPRE, COA4, SHISA3, SLC35F4, SORCS1, NTN1, SCD, MAP3K5, SUV39H1, HNRNPUL1, PM20D2, RNF152, NDRG4, CHAF1B, PCP4L1, BAX, SCUBE2, EAPP, FRMPD2, CD9, FASTKD5, ISG15, CAV1, INPP5D, C11orf97, RPL24, FEN1, RELB, DCP1B, CACFD1, ARHGAP19, COL2A1, GBX1, RUMY2, CCNB2, CEL, TNFSF9, NCAPD2, HMGA2, CTNNAL1, MBNL3, CBX2, NCAPH, ROMO1, PTPRO, MAP3K20, LYRM9, TSPYL2, FADD, MAGEL2, PABIR2, CHEK2, SAT2, BNC2, ZNF404, TP53INP1, AUNIP, SSTR1, NRN1, KHSRP, RDH10, LURAP1L, RTKN2, GRIN3A, ARHGAP11A, KIF24, ENC1, MND1, GRIA3, CIB1, PKN3, LIFR, PELO, RRM2B, KANK2, SP9, ARHGAP22, KLHL13, CDH2, ZNG1F, BCL11B, BHLHE40, GASK1B, PRKX, PLCH1, KIF18B, STIL, MAEL, RPA1, TRAPPC1, DNMT1, CHMP6, CDCA7L, PCDHGA10, ONECUT3, KIF4A, NAA20, HES1, MRPS23, E2F8, CLSPN, PGM5, SRRD, SFRP2, SHOX2, ICAM5, ABCD1, C1orf35, GRM8, PRKCB, LIF, RBM6, SLC16A3, EHBP1L1, EPB41L4A, MYDGF, GNAL, MCM5, BBS4, KCTD10, SOCS1, CDKN1A, KPNB1, SHMT1, ZNF79, TMEM138, ERC1, IQGAP3, PCDH10, DCAF7, LHX5, CEP135, SLC16A10, TMSB4X, MAB21L1, ANKUB1, THSD1, ERCC6L, POU2F2, PHGDH, CDIP1, PIDD1, TMEM68, UBTD1, MT-ND3, TONSL, PCSK1, VWCE, ZSCAN5C, XYLT1, BRCA1, ZNF367, POU2F1, FOXM1, MT3, CCDC34, PEG10, TBCC, DEK, PKP4, ESCO2, FAM43A, SSR4, GPX1, XPC, ADAMTS19, DLGAP5, NEIL3, NCOA6, MFSD2A, RAD51AP1, C20orf204, CEP85L, FOSB, BLOC1S2
Column: mmc3.xlsx-D56_05Gy_24h-gene_name

Genes (651): MARCHF4, EYA2, SLC24A3, SLC18A3, RASGEF1C, WSB1, OTX2, IL33, FREM3, UPP1, INPP5D, RPS18, ROBO2, RPS15A, PRRT1, PDIA2, LGALS3, EPB41L1, NALF1, PDE1C, SPHKAP, DPP10, GRIK2, SCG2, SOAT1, PIK3CD, AQP1, STUM, ESAM, GBX2, PCBP3, TBC1D3G, RPS2, CEACAM21, RND1, DNAJC6, CYP51A1, SLC17A7, SLC16A8, MTUS2, CD46, RASGRF1, VSTM2B, FN1, TRPV4, DLK1, SLC17A6, EGR1, TUBB4A, EDNRB, TFRC, ST8SIA3, TRPC5, PCDHGB7, PAX8, DOCK9, LCN9, PYGM, YJEFN3, PKP4, EHD4, SAT1, UNC5A, FAM90A26, CPNE5, GASK1B, GPR157, REPS2, BCAS1, TST, PAX7, PDE2A, NDUFAF8, ADGRA1, IFITM3, GRIA3, TBC1D32, CSMD2, IKZF1, RBM43, KLHL27, HS3ST4, CCNA2, TMTC3, TP53I13, EDN3, U2AF1, NRN1, KCNIP4, PCSK1, CATSPERQ, SYNJ2, VSTM4, CCDC85A, RYR3, KLHL14, RPS3, BOLA1, BRINP1, FOS, ZBED8L, TMT1A, NDP, CHMP2B, SLC24A2, SIVA1, ZNF726, TNFRSF10B, MOSPD2, MCAM, TSPAN7, SCGB3A1, IMPG2, CCDC92B, NFIB, APLNR, NR2F1, GABRE, RPS19, TBR1, FRMPD4, PGR, THSD4, CCNG1, MLPH, GFRA2, RHBDL1, SCART1, FBXW4, ZFPM2, MPPED2, FSTL4, CAVIN2, HLA-C, AMH, KLHL35, KCNH6, ANKS1B, CHMP4A, S100A16, SLFN12, UTP6, RELN, IL17RD, CD70, IGFBP5, KLHDC7B, CNTN1, PCDHGB3, RPSA, TRMT112, CRH, NYAP2, GNAL, BEND6, TLCD2, TSPAN11, RAI2, CA8, CLSTN2, SLITRK4, BARHL2, MICAL2, RPS20, SEZ6L, TIMP1, THBS2, RPL21, FAM107A, PPP2R5A, RAB3B, RPL9, B3GALT2, PLXND1, RPS6, LRRN2, DLGAP3, SATB2, CSGALNACT1, PCSK9, SERPINI1, RAP1GAP2, SLC15A1, CABLES2, FZD9, FBXL7, ABCB6, LYPD6B, PAX5, CHODL, UPK2, KCNC2, SYN1, FAU, PLOD1, TGFBI, MXRA5, RAP1GAP, MAFA, CRTAM, HACL1, EN1, SLC44A3, SURF1, SSBP3, GON7, CNBD2, ONECUT3, MARVELD3, PZP, GRIN2B, ANP32B, RPL41, LHX9, L1CAM, SLC17A8, KCNC3, SPMIP4, CACNG5, SLC12A4, PEG10, STXBP6, FOXQ1, RS1, ZNF627, PDZD7, PRAME, PCDH7, DLGAP1, PGA5, RCAN3, RUSF1, ENTPD1, FAM135B, PMF1, PPP1R27, CBLN2, GALNT17, BARHL1, FGF16, HELZ2, RASSF5, RNF135, SOX3, GABRB2, UNC13A, MAP3K5, SSTR5, CCDC63, LOC124904411, CALB2, KCNJ6, KCNJ3, SFRP1, MGP, SHISA9, TVP23A, CKM, ADAMTS2, RASGEF1A, BPNT1, POLE4, MYADM, PPT1, TNFSF9, PDZD2, SYTL5, RCN2, LIF, SAC3D1, PLPPR1, ADAMTS16, NECAB1, RAB15, C1QL3, MRAP2, COX18, RAB5IF, DPH2, STAC, LRRC7, GAP43, RACK1, TMA7, IRX6, RPL37A, OTX1, HIGD1A, OSGIN1, LRRC19, JMJD7-PLA2G4B, ABHD16A, ARHGEF3, LRRC37A3, PRDM8, PHLDB3, S100B, DSCAML1, RASD2, SERPINB9, SORCS3, RPS14, SPX, EBF2, NFIX, SEMA4D, HERC5, NPAS4, KCTD8, GEM, GCNT1, GBP1, MAPT, ARRDC4, CDKN1A, SKOR2, PPP2R2C, SVEP1, ADCY8, TP53I11, ZNF585B, NEFL, EIF3M, MGMT, SEMA5A, FIBIN, ST6GAL2, TM7SF3, CPLX2, PTF1A, CBLN1, NPIPA7, PHYHIP, CACNA1A, HACD4, UNC13C, LGI1, STAB1, C1QTNF1, ZNF804A, PGC, TAC3, SCN9A, CCDC30, PTER, CTNND2, PIR, TNR, SLC6A7, SIRT7, SH3GL2, CRTAC1, CDH7, AIP, RPS27A, MZT1, ESPN, INSYN2A, BNC2, SLC13A4, CELF3, DLX2, GOLGA7B, GPATCH2, ADAMTSL2, HLA-B, SLC39A11, MPPED1, CNDP1, DMKN, TNFRSF10D, KIRREL2, EPHA2, CCDC146, ABHD14A, ZIC1, WNT7B, LRRTM1, VDR, PPA2, NYNRIN, EFNA5, ERGIC3, HAS3, GASK1A, EFCC1, NEFM, NR2F2, ISG15, DNM1, PRR5, PI15, PRKCB, CRLF1, RBFOX1, FAM43B, TMEM91, CCN3, SCN7A, NEUROG1, ROBO3, CHGB, SULT2B1, CMPK2, RBFOX3, RYR2, SHISAL1, AHSG, DHH, NXT1, COL4A4, CACNG3, RPS3A, MATR3, IGDCC3, KLHL29, SOCS2, PTGER3, MAP7, RPS7, CA10, KCNA1, CNTN6, UNC5D, MEIS2, CHST9, PRPH, PHACTR1, RAB13, SYT7, GABRA1, SLC33A1, PCSK2, LMX1A, ESRRG, SDHAF4, DYNC1I1, ABLIM1, ZNF703, MYRIP, RIT2, TRIM22, RPL3, LRIG1, RPH3A, PARL, DRC3, NKD1, PDLIM3, DNAJC1, GBE1, GABRA2, CA5A, GCH1, GRIN2A, CENPV, CSAD, ZIC5, AMIGO2, SESN1, TMEM208, PBLD, ZNF488, GRIN3A, IGLON5, C1D, IBSP, NAV2, RPL10A, THSD7B, COL6A3, SLC45A1, MB21D2, DRD2, CDHR1, PDF, TIPE3, EOMES, RSPO3, MLLT3, NT5DC2, RAB27B, RRM2B, SIRPA, BMERB1, ISL1, CCNL2, SACK1D, DCN, C1QTNF12, SNCA, TMEM130, JAG1, TRIM4, PDZD9, MAMDC4, RPL13, SLC25A20, EVX1, SYN2, FAT2, COL24A1, SV2B, PIM3, PAX6, NAP1L1, C22orf42, ENPP2, FDXR, FAM89A, CDH12, MAB21L1, HS3ST5, SIX2, SSTR2, ZPLD1, TSHZ1, VSNL1, RAB32, DENND6B, CLDN18, OXTR, FGFBP3, PHF24, NEUROD2, AMDHD2, FLNC, PTGES, ABHD3, ABLIM3, CELF4, RPL39L, EN2, SCN4B, CPT1A, DSP, GABBR2, SYT4, WIPF3, SMIM43, DISC1, NMD3, MAN1A1, SPOCK1, ALX4, IQSEC2, TOX2, SERPINF1, CDHR3, PHLDA3, CPLX1, NEUROD6, APOL4, MEIS1, DKK1, RPL13A, RORB, PIDD1, GALNT15, KCNQ4, SYT5, TRMT9B, SELENOT, SLC26A1, SMIM11, NALF2, COL7A1, TNMD, PTPRT, CCER2, THY1, KCNIP1, HES5, NEUROD1, RPS9, SELENOH, AHCY, TACR1, TIGAR, BCAR3, RAX, FGFR3, SPON1, ZIC4, SYT6, EEF1A1, TOMM7, CD74, RPLP0, TBC1D1, MAMLD1, RAB26, EVX2, KCNK12, FRMPD3, RPL7A, COL25A1, CDH13, TPD52L1, DPP6, IGSF21, CMBL, SLCO2A1, NCK1, NDRG1, NWD2, PTH2, ATF3, VWA7, HCN1, GRIP2, GDF15, RASSF4, PLPPR4, TRARG1, DBH, SP5, MRPL23, GREB1, DSTYK, RPS29, ADM, DISP2, PLP1, MAGT1, SEMA3D, ASIC2, CRABP2, SRPK3, ABCA4, ALK, CNIH2, FRAT2, EGLN2, SHISA6, EPB41L4A, CWF19L1, CAV1, TNC, FGF5, RSPO4, EFHD1, CPNE4, ESRRB, KCTD12, NDUFB9, SELENOW, POGLUT1, KIAA0319, BEND4, OPLAH
Column: mmc3.xlsx-D56_05Gy_14d-gene_id

Genes (652): GCNT1, HIGD1A, CCDC63, BMERB1, PIM3, POLE4, DNAJC1, MRAP2, HS3ST5, PPP1R27, EPB41L1, ZNF726, SLC25A20, RBM43, CSAD, RPL9, BRINP1, MEIS1, WIPF3, CPNE4, ANKS1B, LRRTM1, NECAB1, NDUFB9, TOMM7, OSGIN1, OTX1, TRIM22, NALF2, PPP2R2C, RASD2, KIRREL2, PCDHGB3, RPSA, RPL21, SMIM43, SORCS3, RUSF1, PDE2A, SOX3, ISG15, RPS15A, VSNL1, CDKN1A, RPLP0, PHLDB3, IGFBP5, IL33, RCN2, TMTC3, IGLON5, RNF135, FSTL4, MPPED1, SPMIP4, SSTR2, PAX6, RPS6, PDLIM3, RPS2, SLC18A3, KLHL27, SYTL5, NEFM, TNR, CAV1, C1QTNF1, TRIM4, RPL10A, NEUROD2, TSPAN7, IQSEC2, EEF1A1, RRM2B, PTH2, PBLD, ADAMTS16, PYGM, ZNF488, DYNC1I1, LRRC7, NFIB, SMIM11, BEND4, MPPED2, SEMA5A, ASIC2, RAP1GAP, CDHR3, KCNQ4, NAP1L1, SDHAF4, PPT1, SLC45A1, TP53I11, KCNJ6, DNM1, AHSG, SLC17A6, CLDN18, UNC5D, RASGRF1, THY1, JAG1, COL7A1, SEZ6L, TRPV4, PLXND1, SLCO2A1, MICAL2, MYADM, RSPO4, RASSF5, SCGB3A1, KCNJ3, CELF3, SLC12A4, CELF4, LCN9, PPA2, NPAS4, MARCHF4, SELENOH, NAV2, KCNK12, GRIP2, GABRA2, RPS14, TUBB4A, FZD9, ISL1, IGSF21, SH3GL2, KCNC2, GBP1, ARRDC4, PARL, FGFR3, RPS19, SLC33A1, KLHL35, FOS, RPL39L, SIRPA, LGALS3, GABBR2, PCDH7, ST6GAL2, ZIC1, TBR1, HS3ST4, GRIN2B, ADAMTS2, TNFRSF10B, SCN9A, SELENOT, PGR, GASK1B, AQP1, EN2, DRD2, CSGALNACT1, EN1, ESRRG, STXBP6, CDH12, SLITRK4, ENTPD1, RPS27A, RAX, CA5A, UPK2, PRRT1, S100A16, PZP, FDXR, DLK1, TRMT9B, GRIN2A, BARHL1, NR2F1, FREM3, CMPK2, ESRRB, OXTR, BARHL2, RPL13A, NR2F2, PIK3CD, APOL4, NEUROG1, KCNA1, GDF15, IGDCC3, ERGIC3, MAPT, TMEM91, PTF1A, VSTM4, CKM, PTGES, GABRB2, GABRA1, SPOCK1, LRRC37A3, RPL37A, AMDHD2, SLC24A2, PGC, TMEM130, C1QTNF12, DISC1, RPS18, CATSPERQ, BCAR3, ADM, SP5, CALB2, STAC, IBSP, SLC26A1, STUM, PDIA2, RSPO3, UNC13C, PHYHIP, CNTN1, NPEPL1, ABCA4, SESN1, ROBO2, FRMPD4, SNCA, CA8, RPS20, CACNA1A, CNBD2, TP53I13, HLA-C, TIPE3, TST, ABLIM1, CHST9, FLNC, NDUFAF8, MAB21L1, SYT4, MLLT3, WSB1, HERC5, KCNIP4, TOX2, GEM, TIMP1, PAX5, AMH, EGR1, NDP, LIF, GALNT15, TSPAN11, COL25A1, EGLN2, MXRA5, MYRIP, KIAA0319, TPD52L1, RAB13, CCDC85A, TAC3, GRIN3A, MGP, TBC1D32, ABCB6, GNAL, THSD4, MAMDC4, CBLN1, DSCAML1, RBFOX1, CBLN2, JMJD7-PLA2G4B, DOCK9, CDHR1, FAM107A, UTP6, NEFL, SPHKAP, UPP1, RS1, CNTN6, PPP2R5A, COX18, PCSK9, LMX1A, SULT2B1, FAM89A, COL4A4, DSTYK, FGFBP3, UNC13A, EFCC1, RYR2, SLC24A3, ALX4, KCTD12, GALNT17, KLHDC7B, CCNL2, IFITM3, SLC17A7, RHBDL1, DSP, ADGRA1, KCNIP1, CCNA2, SPON1, EYA2, HACD4, CPLX1, SYT5, PAX8, SLC44A3, PDZD9, ADCY8, HES5, CCDC30, CEACAM21, DNAJC6, DPP6, CA10, PLPPR1, NYAP2, PRPH, DMKN, POGLUT1, DHH, PALM2AKAP2, DRC3, LRIG1, MATR3, RPS7, MTUS2, RASSF4, RCAN3, EDNRB, NRN1, SCART1, SIX2, SSBP3, SYN2, WNT7B, SYT7, GOLGA7B, SERPINF1, VSTM2B, DENND6B, SYNJ2, RPL13, TRMT112, NFIX, DBH, GRIK2, NDRG1, TRPC5, DKK1, VWA7, SERPINB9, CDH7, DLGAP1, GASK1A, RASGEF1C, OTX2, NEUROD6, RAB26, GABRE, EPHA2, C1D, PTPRT, BCAS1, SLC15A1, GBX2, PEG10, PRAME, SEMA4D, CRABP2, MCAM, PDZD7, RPS29, THBS2, SHISAL1, TLCD2, RIT2, MLPH, SLC17A8, IKZF1, OPLAH, ABHD3, SELENOW, EBF2, SLC16A8, PDZD2, SHISA6, C1QL3, ONECUT3, SLFN12, GON7, AIP, CRH, CHODL, TSHZ1, CPLX2, ZNF804A, EHD4, HLA-B, CACNG3, TMA7, ZPLD1, PRDM8, MAP7, GCH1, CPT1A, RPS9, CLSTN2, TIGAR, L1CAM, CRLF1, RAB15, TNMD, FBXW4, ESPN, SURF1, SAT1, ZIC4, PIR, SACK1D, MAGT1, CD46, TM7SF3, CWF19L1, REPS2, FAM43B, FGF16, CRTAC1, DPP10, ST8SIA3, LRRN2, IRX6, MAMLD1, ADAMTSL2, ANP32B, KCTD8, SRPK3, NWD2, MEIS2, BNC2, CCDC146, INPP5D, U2AF1, CPNE5, CTNND2, DISP2, PRR5, FAM135B, HCN1, MAP3K5, MARVELD3, SLC6A7, UNC5A, CABLES2, TRARG1, DLX2, AMIGO2, PCSK2, THSD7B, RAB3B, HAS3, ZNF585B, PDE1C, MZT1, RAB32, RBFOX3, RAI2, CNIH2, HELZ2, IL17RD, ENPP2, EVX2, MAFA, NCK1, CAVIN2, CHMP2B, PTGER3, RPL3, ZIC5, PKP4, PI15, MAN1A1, PLOD1, PMF1, SVEP1, SSTR5, RASGEF1A, S100B, CMBL, SLC39A11, ATF3, ZNF703, DCN, SEMA3D, IMPG2, RACK1, SIVA1, CRTAM, NMD3, FOXQ1, FRAT2, ESAM, TVP23A, APLNR, PCDHGB7, NEUROD1, MGMT, PRKCB, ZNF627, INSYN2A, CHMP4A, DLGAP3, NALF1, SHISA9, SCN4B, SLC13A4, ZFPM2, LYPD6B, RPL41, SCN7A, BEND6, ABLIM3, RAB5IF, GPATCH2, ABHD14A, PIDD1, EPB41L4A, BOLA1, TFRC, KCNC3, RELN, NXT1, CCER2, CD74, KLHL29, GAP43, EFHD1, FRMPD3, RYR3, RPS3A, TACR1, CCNG1, C22orf42, RAP1GAP2, ROBO3, ALK, STAB1, RAB27B, DPH2, SFRP1, LRRC19, GPR157, GREB1, PAX7, SYT6, TBC1D3G, EIF3M, PGA5, TNC, CYP51A1, EOMES, ZBED8L, EDN3, PDF, RPH3A, NT5DC2, PHACTR1, FIBIN, MRPL23, RORB, SV2B, PLPPR4, SPX, EFNA5, TMEM208, TNFSF9, SATB2, SAC3D1, RPSA2, CSMD2, COL6A3, NPIPA7, HACL1, GFRA2, LHX9, PCSK1, ABHD16A, CNDP1, KCNH6, FAM90A26, TMT1A, FBXL7, NYNRIN, MB21D2, ARHGEF3, PTER, TNFRSF10D, YJEFN3, DHFR, SERPINI1, PCBP3, PLP1, LGI1, SOAT1, NKD1, RPL7A, PHLDA3, AHCY, COL24A1, SCG2, FAU, SYN1, FAT2, CHGB, EVX1, SKOR2, FGF5, CDH13, PHF24, GBE1, RND1, RPS3, VDR, FN1, GRIA3, BPNT1, KLHL14, SIRT7, TGFBI, CACNG5, CENPV, CD70, SOCS2, MOSPD2, B3GALT2, TBC1D1
Column: mmc3.xlsx-D56_05Gy_14d-gene_name

Paper: PMC11834077 (part 7 of 9)
